Paper: PMC3706967
Source: Rummagene, which extracts columns of genes from supplementary tables. Genes are given as human symbols even where the study used another organism, and not in the table's order.

Column: gm448.pdf-6-CFLAR
Genes (24): ALDH7A1, ARHGAP1, COL1A1, CTNNB1, DCDC1, DKK1, ESR1, FOXL1, GALNT3, HDAC5, JAG1, MEF2C, MEPE, NFKB1, PIK3C3, RSPO3, SOST, SOX6, SP7, SPTBN1, STARD3NL, TGFBR1, TNFSF10, TRAF3

Column: gm448.nxml--Candidate_gene
Caption: into different pathways, which provide insights into the pathogenesis of osteoporosis. For example, LRP-4, -**5**  Key pathways associated with osteoporosisaRANK/RANKL/OPG pathwayTNFSF11TNFRSF11ATNFRSF11BTNF-R1/TRAIL signaling pathwaybCFLARNFKB1TNFSF10TNFRSF1B, TNFRSF10BTRAF3Wnt signaling pathwayCTNNB1DKK1LRP4, LRP5RSPO3SOSTWNT4, WNT15Autophagy regulation pathwayATG5, ATG7, ATG12IFNA4, IFNA5, IFNA7, IFNA8, IFNA13, IFNA14, IFNA16, IFNA17, IFNA21,PIK3C3Other pathwaysALDH7A1ARHGAP1COL1A1DCDC5ESR1FLJ42280FOXL1GALNT3HDAC5JAG1MEF2CMEPESTARD3NLSOX6SP7SPTBN1TGFBR1
Genes (5): ALDH7A1, FHL2, FTCDNL1, HMGN3, JAG1

Column: gm448.nxml--Genes
Genes (28): ALDH7A1, ARHGAP1, CFLAR, COL1A1, CTNNB1, DCDC1, DKK1, ESR1, FOXL1, GALNT3, HDAC5, JAG1, MEF2C, MEPE, NFKB1, PIK3C3, RSPO3, SOST, SOX6, SP7, SPTBN1, STARD3NL, TGFBR1, TNFRSF11A, TNFRSF11B, TNFSF10, TNFSF11, TRAF3
